Source: Rummagene, which extracts columns of genes from supplementary tables. Genes are given as human symbols even where the study used another organism, and not in the table's order.

Genes (6): C2 C3 C4A H1-0 HM13 HSPB8
Column: 41598_2022_Article_16751.nxml--Atom_type
Caption: simulation was performed using LAMMPS molecular dynamics software (LAMMPS MDS) with a courtesy of Plimpton**2**  Charges set on atomsC1C2C3C4CuH10H11H12H13H14

Paper: PMC9533992
